Paper: PMC5608401
Source: Rummagene, which extracts columns of genes from supplementary tables. Genes are given as human symbols even where the study used another organism, and not in the table's order.

Column: pbio.2003769.s027.xlsx-Sheet1-DNA_repair_meiosis_specific_and_related_loci_in_Blastocystis_STs_1_4_and_7_x_indicate_the_gene_is_present_in_the_genome
Caption: process not previously attributed to the life cycle of Blastocystis, were identified (S4 Fig, **S6 Data**)  DNA repair and meiosis-specific and related loci in Blastocystis STs 1, 4, and 7.(XLSX)  Click here for additional data file
Genes (88): MCM8, ERCC4, XRCC1, EXO1, LIG4, MAD2L2, REC8, SMC4, MLST8, MCM2, XRCC6, RAD54B, XRCC3, MCM9, TOP6BL, ERCC8, MEI1, PSMC3IP, NPR3, MCM3, ATM, RAD52, ATR, MUS81, TEX12, MCM7, RTEL1, SMC1A, TTK, MRE11, MCM6, SUCO, HFM1, BRCA1, SLX4, LIG1, SUN1, GTF2H4, XRCC2, RAD21, SMC5, MSH3, REC114, DMC1, MCM4, LIG3, BRCA2, ERCC1, NSMCE3, SMC3, NPR2, MKNK2, PCNA, MNAT1, MSH2, ERCC2, XRCC5, MND1, FEN1, SMC6, RAD50, MSH6, SLC39A1, MKNK1, ERCC5, MAPKAP1, DNA2, ERCC6, MLH1, REV1, MSH4, MSH5, GTF2H1, RORC, SYCP2, PMS1, RAD54L, RAD17, XPC, XPA, MCM5, RICTOR, ERCC3, SMC2, UBE2A, RAD51, XRCC4, MLH3

Column: pbio.2003769.s018.docx-0-Unnamed_0
Caption: Copy numbers of 60S ribosomal proteins in Blastocystis ST1 and ST7.(DOCX)  Click here for additional data file
Genes (44): RPL4, RPLP0, RPL39, RPL22, RPL35A, RPL10, RPL38, RPL31, RPL21, RPL23, RPL27, RPL11, RPL35, RPL8, RPL37, RPL5, RPL6, RPLP2, RPL34, RPL13A, RPL36, RPL18A, RPL28, RPL17, RPL18, RPL9, RPL30, RPL29, RPL12, RPL3, UBA52, RPL7, RPL14, RPL15, RPL10A, RPL24, RPL7A, RPL26, RPL13, RPL27A, RPL32, RPL37A, RPL19, RPL23A

Column: pbio.2003769.s017.docx-0-40S_ribosomal_proteins
Caption: Copy numbers of 40S ribosomal proteins in Blastocystis ST1 and ST7.(DOCX)  Click here for additional data file
Genes (17): RPS7, RPS29, RPS17, RPS8, RPS15, RPS16, RPS27, RPS20, FAU, RPS21, RPS6, RPS28, RPS10, RPS11, RPS24, RPS18, RPS23
